Paper: PMC5865882
Gene lists read by software from the paper's tables and supplementary files (Rummagene). Names were converted to human gene symbols, whatever the organism studied; row order is not kept.

Column: mmr-16-05-7468.nxml--ID
Caption: Finally, the present study identified the gene symbols associated with clinical outcome (**Table V**)  Gene symbols associated with improved clinical outcomeDownregulatedKIF4ANCAPGSGOL1CASC5CDC45KIF20AKIF14PBKEPR1MELKHOXD9KIF2CBUB1BESPL1RRM2HJURPTOP2AAURKBMKI67MYBL2UpregulatedC1orf115KLK7SULT4A1TSHRBMP2VEPH1RASAL1SNAP25DLL3TMEM130HEY2A2BP1HIPK4CRHR2SPARCSLC12A5VSNL1
Genes (44): ADRB3, ANXA8, AURKB, CCNB2, CDC45, CLPSL1, CRHR2, CRYGN, DLGAP5, EVPLL, FAM153A, FSHB, GPR150, GSC, HOXD8, HOXD9, INS, IRX1, KIF12, KIF20A, KRT3, KRT33B, KRT77, KRTAP17-1, MELK, MKI67, MYBL2, MYH13, MYL2, NCAPG, NDC80, PAX1, PBK, PIMREG, RRM2, SLC22A10, TBX5, TLX1, TOP2A, TRIM43, TSHR, UBE2C, VEPH1, ZNF560

Column: mmr-16-05-7468.nxml--Gene
Genes (36): AURKB, BMP2, BUB1B, C1orf115, CDC45, CRHR2, DLL3, ESPL1, HEY2, HIPK4, HJURP, HOXD9, KIF14, KIF20A, KIF2C, KIF4A, KLK7, KNL1, MELK, MKI67, MYBL2, NCAPG, PBK, RASAL1, RBFOX1, RRM2, SGO1, SLC12A5, SNAP25, SPARC, SULT4A1, TMEM130, TOP2A, TSHR, VEPH1, VSNL1
